Paper: PMC2660424
Source: Rummagene, which extracts columns of genes from supplementary tables. Genes are given as human symbols even where the study used another organism, and not in the table's order.

Column: pone.0005050.s008.xls-Supplementary_table_1-Symbol
Caption: found 150 different ESTs being differentially expressed with a very high level of significance (**Table S1**)  List of 150 deregulated reporters (spots representing genes on the microarrays; in genes are represented by more than one reporter) in all six pairs of hybridization with a very high statistical significance (p<0.01). The Genbank ID, GeneOntology functional categories and other relevant information are provided. High B values show higher probability of being differentially expressed.(0.08 MB XLS)  Click here for additional data file
Genes (81): ANKRD33, FZD8, HERPUD1, PLOD2, HYOU1, SEL1L, TK1, ADAM12, DLD, NT5E, ATF4, EPB41L3, ZNF12, SLC7A11, PLAUR, POPDC1, HSPA1A, PDIA4, AXL, TUBE1, LACTB, WIPI1, COL5A2, TGFBI, HSPA8, POSTN, ERP44, AKAP12, MSN, NF2, PYHIN1, NT5DC2, BLOC1S1, SLC7A1, MEGF8, CDCA2, IGFBP2, BMF, DPYSL3, SDC4, HSP90B1, CCN1, LARP6, PSPH, WBP1, CAVIN1, GTPBP2, RANGAP1, FAM107B, PRSS23, S100A2, MMP2, NNMT, CD44, CEP250, SYNJ2, NEXN, EMP1, CCND1, LCP1, ETV5, NAIP, DERL2, COL4A2, XBP1, SYVN1, ISOC2, SLFN5, DRC9, STX5, ANXA7, NCEH1, DDIT3, PHYHD1, ARHGAP29, FN1, ABL2, MRC2, SLC39A14, VCAN, GGH
